Paper: PMC7082554
Source: Rummagene, which extracts columns of genes from supplementary tables. Genes are given as human symbols even where the study used another organism, and not in the table's order.

Column: main.nxml--Gene_symbol
Genes (33): TP53, NFKB1, TAOK2, DLC1, PSMA3, NLRP1, PEG3, MAPK3, PAK2, SHB, CHI3L1, BRAT1, PPP2R2B, ACIN1, BCL7C, CIDEC, ITGB2, MAP2K4, IFNG, MX1, NME3, RASSF6, PTEN, BNIPL, SEMA6A, GJA1, MAP3K10, CTNNBL1, PSMF1, CDKN2A, TNS4, RTN4, BRMS1
